Source: Rummagene, which extracts columns of genes from supplementary tables. Genes are given as human symbols even where the study used another organism, and not in the table's order.

Genes (26): ACADS, ACSL1, ACSL5, CD274, CD36, CPT2, DGAT1, DGAT2, FABP1, FABP2, FABP4, FASN, GOT2, IL6, LIPE, LPL, MGAT2, MTTP, NOS2, NPY, PNPLA2, POMC, SCD, SLC27A1, SLC27A2, SLC27A4
Column: 41598_2020_Article_79823.nxml--Genes
Caption: previously2,4. Relative mRNA expression of the genes of interest was determined using primers (Table **1**)  A list of primer sequences used in this studyACC1ACC2ACSL1ACSL5aP2ApoA4ApoB48ATGLCD11bCD11cCD274CD36CPT1βCPT2CyclophilinDGAT1DGAT2F4/80FABPpmFASNFATP1FATP2FATP4HSLI-FABPIL-1βIL-6LCADL-FABPLPLMCADMGAT2MGLMTTPNOS2NPYNT-PGC-1αOb-RbPerilipinPGC-1αPPARγPOMCSCADSCD1TNF4α

Paper: PMC7809341
